Gene lists read by software from the paper's tables and supplementary files (Rummagene). Names were converted to human gene symbols, whatever the organism studied; row order is not kept.

Genes (5): ZFR, SEC24A, RTN4IP1, EIF3I, ANTXR1
Column: ol-23-02-13174.nxml--Unnamed_6
Caption: presented in Fig. 4. The information of these nine candidate circRNAs is presented in **Table I**  Information on the nine candidate circRNAs screened from the GSE79634 and GSE69362 datasetsGene symbolRPPH1EIF3IANTXR1ZFRSEC24ARTN4IP1

Paper: PMC8721853
